Source: Rummagene, which extracts columns of genes from supplementary tables. Genes are given as human symbols even where the study used another organism, and not in the table's order.

Genes (55): BCL6 CCL2 CCR7 CCR8 CD163 CD19 CD1C CD2 CD3D CD3E CD68 CD79A CD86 CD8A CD8B CEACAM8 CSF1R CTLA4 FOXP3 GATA3 GZMB HAVCR2 IFNG IL10 IL12A IL12B IL13 IL17A IL21 IRF5 ITGAM ITGAX KIR2DL1 KIR2DL3 KIR2DL4 KIR2DS4 KIR3DL1 KIR3DL2 KIR3DL3 LAG3 MS4A4A NOS2 NRP1 PDCD1 PTGS2 STAT1 STAT3 STAT4 STAT5A STAT5B STAT6 TBX21 TGFB1 TNF VSIG4
Column: CNR2-8-e70376.nxml-TABLE_1-Gene_Markers

Paper: PMC12591708
